Paper: PMC4892188
Source: Rummagene, which extracts columns of genes from supplementary tables. Genes are given as human symbols even where the study used another organism, and not in the table's order.

Column: hgv201565.nxml--Unnamed_0
Caption: alter protein structure potentially affect function. Overall, protein-altering mutations were identified in 28 genes (**Table 2**)  Genes, cohort variants (rare in parenthesis) and annotationAIFM3ARVCFC22orf29C22orf39CDC45CLDN5CLTCL1COMTCRKLDGCR14DGCR2DGCR6LDGCR8GNB1LGP1BBGSC2HIRAKLHL22LOC388849LZTR1MED15MRPL40P2RX6PI4KAPRODHRANBP1RIMBP3RTN4RSCARF2SEPT5SERPIND1SLC25A1SLC7A4SNAP29TANGO2TBX1THAP7TMEM191BTRMT2ATSSK2TXNRD2UFD1LZDHHC8ZNF74
Genes (43): AIFM3 SERPIND1 GSC2 SCARF2 MED15 COMT GP1BB TANGO2 SLC7A4 CLTCL1 ZDHHC8 PRODH TBX1 ARVCF RTL10 DGCR6L CLDN5 CDC45 HIRA UFD1 SLC25A1 RTN4R GNB1L PI4KA SEPTIN5 TMEM191B P2RX6 TRMT2A KLHL22 CRKL DGCR8 RANBP1 MRPL40 DGCR2 ZNF74 TSSK2 TXNRD2 THAP7 LZTR1 ESS2 C22orf39 RIMBP3 SNAP29

Column: hgv201565.nxml--Unnamed_2
Genes (10): ZDHHC8 SLC25A1 CRKL LZTR1 RANBP1 DGCR2 HIRA UFD1 PI4KA DGCR8
